Paper: PMC7474930
Source: Rummagene, which extracts columns of genes from supplementary tables. Genes are given as human symbols even where the study used another organism, and not in the table's order.

Column: veaa050.nxml--Unnamed_0
Genes (6): BCR, DYNLL1, JUN, KLHL2, SELENBP1, TCFL5
